Paper: PMC7082301
Gene lists read by software from the paper's tables and supplementary files (Rummagene). Names were converted to human gene symbols, whatever the organism studied; row order is not kept.

Column: 10875_2019_Article_737.nxml--Genetic_defect
Caption: Rate of discovery of novel inborn errors of immunity: 1**9**  Bone marrow failureFANCAFANCBFANCCBRCA2FANCD2FANCEFANCFXRCC9FANCIBRIP1FANCLFANCMPALB2RAD51CSLX4ERCC4RAD51BRCA1UBE2TXRCC2MAD2L2RFWD3SAMD9SAMD9LDKC1TERCTERTTINF2RTEL1ACDNOLA3NOLA2WRAP53PARNSRP72ERCC6L2TP53STN1AR
Genes (38): SLX4, UBE2T, RAD51C, FANCI, FANCC, BRIP1, RFWD3, PARN, BRCA2, FANCA, XRCC2, SAMD9, PALB2, FANCE, STN1, ERCC6L2, NOP10, SAMD9L, DKC1, FANCL, ERCC4, WRAP53, MAD2L2, TERT, RTEL1, FANCD2, RAD51, FANCG, SRP72, ACD, TP53, FANCB, NHP2, TINF2, FANCF, FANCM, AR, BRCA1
